Paper: PMC6547541 (part 16 of 20)
Source: Rummagene, which extracts columns of genes from supplementary tables. Genes are given as human symbols even where the study used another organism, and not in the table's order.

Column: 13059_2019_1713_MOESM2_ESM.xlsx-Betw_DN-Unnamed_17
Caption: regulatory changes that are invisible to current analytical approaches. Thus, we generated healthy and T**2**  MSigDB enrichments for gene sets with altered centrality. (XLSX 14300 kb)
Genes (400): NR1H2, CAMK1D, ZNF593, TRAF7, DHRS7B, SSU72, SMARCB1, TCIM, E2F7, TTYH3, FHL3, ZP1, NOSTRIN, RUVBL2, NR5A2, CA10, DNAJC1, LAMA2, TADA3, ZBTB45, ZNF219, SAFB2, HSF1, THUMPD3, INPPL1, HMG20B, PSMD7, BUD23, CTNNBIP1, SMARCD1, ZMIZ2, PRKRA, MAN1B1, IARS1, SCRT2, SAV1, CDC34, MPZL1, MNT, SLC12A7, MED15, PTRH2, FLII, PLA2G10, SMARCC1, SLC9A1, FDX1, PNMA2, INSM1, ZNF592, ZNF524, TCF3, E2F3, ESRRA, SRSF8, RALA, FEV, LMNA, COL9A2, BCL3, ZC3H12A, RUNX1, CRK, ITGB6, DDX5, NFYC, ZNF205, NCOA4, HEPACAM2, NFE2L2, TNIP1, THOC5, HNRNPUL1, SYNPO, ATP6AP2, DPP6, NUP88, CAMK2B, RBM15B, LSM14A, PKHD1, SNX6, HNRNPAB, CAVIN1, HLA-B, BMP5, S1PR3, PRKAR1A, GCSH, DOT1L, MUC1, REL, GSPT1, TRIM9, LUC7L2, MED1, CHMP1A, POLR2A, KARS1, PIM1, SMG5, SHROOM3, LEPR, UBAP2, TMEM45B, ZNF667, TAPBP, C1QTNF1, SPPL3, NEK4, GHSR, PSMD3, MKNK2, PGD, TP53INP2, MECR, SFPQ, PBX1, SMAD1, GLO1, MYD88, ESRP2, MAF1, POLR2H, GGNBP2, ESYT1, MAP3K5, RBM14, RBPMS2, TGIF1, EXOSC5, SDF4, TRIM25, CHST1, LDHA, MYC, EIF4G1, OTUD7B, C4A, SNCA, CBX4, TGIF2, PCSK1, EDC3, CDC37, IGF2, SPOP, ZNF704, DIDO1, PRLR, SLC16A9, NFKB2, SZT2, BCAR1, HEYL, CHPT1, IRF5, MICAL2, GTF2H4, CHN1, USP11, RASD1, YLPM1, SYT13, CTHRC1, SKIC2, NAA60, ETS1, ESR1, VPS72, GATA2, HCFC1, CCNH, SAP18, NR1H4, C6, JUP, PINK1, ERBB2, MTA2, SFRP5, MECP2, EBPL, RTF1, SMARCA4, GRB2, SIGMAR1, NME2, KCNA3, ZBTB42, POLD1, MATR3, EIF4H, ETHE1, E2F1, PRDM16, SRSF9, BCKDK, HSPA8, SCRT1, TUBB4A, TAF6, PHYHD1, CTNND1, NFKBIL1, ERH, KIAA1191, RPS23, ARRB2, MED31, SUPT4H1, HNRNPC, ENC1, ZNF469, TFE3, MXRA5, POLDIP3, XRCC6, HMGA1, BAZ1A, HEXIM1, PIH1D1, RAB11B, KHSRP, SETD7, TRIM32, DVL3, PNRC1, GTF2IRD1, PSMB10, SKP1, HNRNPR, HAP1, SRCAP, MYBBP1A, IFITM1, RALY, RAB2A, NPNT, FZD2, MAN2B1, SIRT7, TM9SF1, OLFM1, NRM, PRRX1, PRRC2A, MYO1C, RAB6A, OVOL1, TRADD, MRTFA, KCNH1, PIEZO1, WWC1, YTHDF2, RBM39, SREBF2, USP16, GRIN2A, PIP4P2, CDK9, CAMK1, DNAJA2, NUCLEOLIN, SSB, MED12, CLCN6, NUP85, LMO4, FRMD8, MAGED2, FARSA, GMCL1, CAMKK2, ERF, HGS, TBL1Y, ERG, NSD3, MCM3, KCNS3, ATP2B4, PTPN22, COX7A2L, ASCL2, HIF1A, EIF4E2, SLC4A2, TXNL1, PTPN9, ZNF207, CTNNA2, YAP1, MGP, TRIM38, TRIM31, PIWIL2, ATP6V1B2, PPM1G, PPRC1, CX3CL1, SMO, TRPV4, SMAD6, CDH13, MMP2, JUN, YDJC, LBH, POLD4, ZBED6, HIRA, F2RL1, BTG2, TMEM203, NOTCH3, BAZ2A, H1-2, UBA7, ZNF552, TAF11, TANK, NFKBIB, SOD2, RHOG, EIF4E1B, WDR1, NSG2, CCNE1, ZNF215, ZBTB7A, TCIRG1, TRIM5, PAWR, KLHDC8A, ELK3, WDR87, ZNF710, RAB27A, PARP10, SEPHS2, HSBP1, YWHAQ, SNRNP70, BAX, TRIM26, ZNF200, CC2D1A, DDX25, BCL6, RELA, DACH2, ATF3, RNF144A, PROSER1, PSMD2, RNF25, MPV17L2, CDC6, CTDSP1, SAFB, TAGLN3, PLCB4, MORF4L2, IRF7, PIR, CAST, SDF2, CCT2, CNBP, SIX2, GREM2, SEMA3E, IRAK1, PRSS3, FKBP8, SNRPN, IFI16, ZNF444, RNF40, ZNF598, PIGS, DNM2, WDR5, TICAM1, CDX2, MSX2, SLC22A16, SELENOT, RPS2, DDX11, SRPK1, POU6F2, TTLL3, NEUROD1, HAMP, C11orf58, MMP11, IMP3

Column: 13059_2019_1713_MOESM2_ESM.xlsx-Betw_DN-Unnamed_18
Caption: regulatory changes that are invisible to current analytical approaches. Thus, we generated healthy and T**2**  MSigDB enrichments for gene sets with altered centrality. (XLSX 14300 kb)
Genes (381): SMO, C1QTNF1, PNRC1, GSPT1, NOTCH3, TGIF1, UBA7, CTHRC1, CDH13, PPRC1, RALA, RAB2A, PIM1, GRB2, PBX1, EGLN2, REL, CX3CL1, TRIM5, HNRNPAB, MAF1, PRRC2A, HEXIM1, SKP1, PIWIL2, CTDSP1, GLO1, ZNF524, XRCC6, SMARCD1, JUP, IGF2, BAX, E2F3, EPOP, SREBF2, MECP2, MRTFA, ESYT1, THUMPD3, YDJC, ZNF469, MATR3, CNBP, ZNF704, CHN1, SAFB, C11orf58, DNAJA2, PRLR, F2RL1, HMG20B, HIF1A, CDX2, HLA-B, TAPBP, SKIC2, CCNH, NFKB2, PTRH2, TTYH3, TM9SF1, ZBED6, ZBTB42, SCRT2, PLA2G10, KCNS3, TAF11, ESRRA, CAMK2B, SMG5, IRAK1, MECR, BCKDK, INSM1, RNF25, RBPMS2, SMAD1, ZNF667, MICAL2, ZBTB45, SDF4, SIX2, ZNF592, FZD2, NFKBIB, NOSTRIN, CLCN6, NR1H2, LMO4, TRIM32, SDF2, MTA2, DDX25, TFE3, EDC3, BTG2, PRKAR1A, MNT, MED1, KIAA0232, MCM3, PSMD3, NEUROD1, PIR, INPPL1, CC2D1A, MAN1B1, NME2, DDX11, ZNF710, POLD1, RBM15B, CHMP1A, RHOG, KCNA3, TICAM1, MORF4L2, VPS72, H1-2, SIGMAR1, NCOA4, HCFC1, TTLL3, SMARCA4, SIRT7, NPNT, TUBB4A, SAFB2, TMEM203, PINK1, GMCL1, MED15, ZNF593, ZNF205, ERG, PRDM16, TAF6, FHL3, SEMA3E, RALY, TNIP1, PAWR, LEPR, FKBP8, GCSH, MAGED2, PIH1D1, SETD7, TRAF7, DOT1L, PTPN9, NFE2L2, RAB27A, COL15A1, LDHA, ZNF219, SLC6A17, SPOP, PKHD1, HSBP1, TRIM9, TGIF2, HAMP, BMP5, PTPN22, NR1H4, KCNH1, DNAJC1, NFKBIL1, ATP2B4, GTF2H4, EIF4G1, CCT2, CTNND1, TCF3, PSMD2, SLC12A7, FEV, NUP88, NSG2, ESR1, GATA2, NR5A2, PCSK1, CAMK1, NEK4, CDC37, LMNA, MYO1C, OVOL1, TCIRG1, CA10, WDR5, RBM14, RUVBL2, PPM1G, SAP18, PSMD7, HSF1, POLDIP3, EXOSC5, PGD, ZNF215, ETHE1, SELENOT, TACO1, HIRA, IRF5, NUCLEOLIN, IMP3, MPZL1, SMARCB1, NRM, THOC5, SFRP5, SNCA, IRF7, TBL1Y, SCRT1, HNRNPC, PRRX1, MED12, PRKRA, CBX4, LBH, CAVIN1, DNM2, CAMK1D, SLC4A2, POLR2H, ETS1, MYC, NSD3, TRADD, HNRNPR, CDK9, CAST, ESRP2, BCL3, RASD1, OLFM1, ATP6AP2, SOD2, KHSRP, PLCB4, KIAA1191, HGS, WWC1, PIP4P2, LAMA2, TRPV4, RNF144A, NFYC, EBPL, LSM14A, CDC6, SMARCC1, TADA3, SPPL3, DPP6, ZBTB7A, SNRPN, ZP1, YTHDF2, RPS2, BCL6, ERH, TANK, RNF40, FLII, RAB11B, COMMD7, WDR1, LUC7L2, E2F7, RUNX1, MUC1, CHST1, S1PR3, DVL3, PIEZO1, MYD88, ZMIZ2, BUD23, UBAP2, EIF4H, ZNF200, SRPK1, PARP10, SMAD6, SNRNP70, GREM2, SHROOM3, TRIM38, E2F1, NUP85, GRIN2A, CAMKK2, YWHAQ, MAN2B1, GGNBP2, ERBB2, SFPQ, SZT2, RELA, RTF1, COL9A2, NAA60, ELK3, TRIM25, SSB, ENC1, HNRNPUL1, SYT13, MMP2, PROSER1, ATF3, SSU72, PIGS, MMP11, SLC9A1, MAP3K5, PSMB10, TP53INP2, RBM39, OTUD7B, KLHDC8A, DACH2, MGP, IARS1, MSX2, HEYL, YLPM1, TCIM, ZNF598, TRIM31, CRK, KARS1, PRSS3, USP11, CCNE1, TRIM26, RAB6A, TAGLN3, SYNPO, SAV1, IFI16, ZNF444, HMGA1, C4A, TXNL1, TCEAL4, POLD4, IFITM1, POLR2A, HSPA8, SRCAP, DDX5, YAP1, SRSF8, SRSF9, ZC3H12A, CHPT1, SUPT4H1, CTNNA2, COX7A2L, ZNF207, USP16, MKNK2, EIF4E2, CXXC5, JUN, FARSA, GHSR, PHYHD1, HAP1, CTNNBIP1, SNX6, SEPHS2, MED31

Column: 13059_2019_1713_MOESM2_ESM.xlsx-Betw_DN-Unnamed_19
Caption: regulatory changes that are invisible to current analytical approaches. Thus, we generated healthy and T**2**  MSigDB enrichments for gene sets with altered centrality. (XLSX 14300 kb)
Genes (366): DNAJC1, TM9SF1, WDR1, SAFB, ZMIZ2, RHOG, CHN1, TRIM5, LBH, CLCN6, TANK, SELENOT, BCAR1, DIDO1, IRF7, PLA2G10, NEUROD1, GSPT1, SMO, YTHDF2, SMAD6, SFPQ, GHSR, HIRA, GRIN2A, IRAK1, GRB2, RAB2A, SPPL3, NFYC, KIAA0232, SMARCD1, TTYH3, ATP6AP2, TAF11, MSX2, LMNA, VPS72, PRKAR1A, DDX11, IMP3, IFI16, LEPR, ERF, MUC1, BCL3, RALY, NCOA4, LAMA2, PRDM16, ZNF524, TCF3, ESYT1, LUC7L2, CTNND1, ZNF469, PTPN9, SSU72, RBM14, TADA3, ZNF200, PCSK1, WWC1, ZNF219, PIR, TUBB4A, SMARCA4, E2F7, CHMP1A, FARSA, HNRNPUL1, EIF4H, TFE3, GMCL1, NOTCH3, CCT2, HSBP1, RAB6A, TAF6, HGS, SNX6, KARS1, NPNT, SEMA3E, HCFC1, CTDSP1, SYNPO, RNF144A, CTNNA2, COMMD7, SYT13, RPS2, RAB11B, YDJC, NSG2, MYC, ZNF593, C6, PPRC1, CDC34, HAP1, ZNF710, SRPK1, CTHRC1, PNRC1, NFE2L2, UBAP2, RALA, IGF2, KCNA3, PRLR, HNRNPC, POLDIP3, SPOP, HES4, TAPBP, ZNF598, MED31, PRSS3, RBM15B, GTF2H4, NFKB2, MYT1L, KCNH1, ESRRA, RPS23, RUNX1, MATR3, DACH2, INPPL1, CCNE1, BMP5, TP53INP2, CAVIN1, RAB27A, ZBTB42, SAV1, JUP, HIF1A, E2F3, MORF4L2, TRPV4, LSM14A, TTLL3, TCEAL4, ZNF215, ETHE1, TBL1Y, POU6F2, CBX4, HMGA1, POLD4, S1PR3, NR5A2, ZNF667, ZBTB45, ZNF207, ZBED6, BCL6, RELA, TACO1, POLR2H, ATP6V1B2, PSMD7, SRCAP, CAST, ZC3H12A, FKBP8, CDX2, MTA2, HLA-B, SAP18, CA10, MAN2B1, USP16, FRMD8, HEPACAM2, MKNK2, PIH1D1, CAMK2B, IFITM1, CDC6, POLR2A, E2F1, TAGLN3, PLCB4, MYO1C, PIM1, F2RL1, SUPT4H1, DDX25, TRIM26, NUP85, SDF2, ZBTB7A, DNM2, NRM, NFKBIL1, SIX2, BTG2, CAMK1D, FEV, MED12, PTPN22, MYD88, ZNF704, BUD23, PSMB10, EIF4G1, ESR1, KCNS3, CDK9, COX7A2L, TRIM25, MYBBP1A, WDR5, HAMP, CDH13, RBPMS2, RUVBL2, ELK3, TCIRG1, CNBP, SKP1, USP11, TRADD, OLFM1, TGIF1, MICAL2, TRIM38, SMARCC1, INSM1, TMEM203, SDF4, HSF1, SNRPN, RBM39, NOSTRIN, ESRP2, CDC37, LMO4, MPV17L2, NEK4, SRSF9, SLC22A16, SREBF2, TGIF2, MED1, TRAF7, RNF25, ZNF205, PSMD3, SHROOM3, IARS1, PKHD1, RASD1, ZNF444, IRF5, SIRT7, COL9A2, YAP1, PAWR, SLC4A2, ZP1, FDX1, TXNL1, TRIM31, THOC5, PIEZO1, NSD3, SCRT2, MMP2, ETS1, THUMPD3, MED15, MRTFA, H1-2, SZT2, ZNF592, ERBB2, TMEM45B, MGP, PRRC2A, EBPL, CCNH, CAMK1, LDHA, C4A, RTF1, SLC6A17, SSB, NUCLEOLIN, GGNBP2, MAP3K5, ENC1, SLC9A1, CHST1, DLK1, GTF2IRD1, SNRNP70, HNRNPAB, HEYL, TICAM1, NR1H2, PGD, SIGMAR1, SFRP5, NUP88, SMG5, PINK1, EIF4E2, JUN, BAX, SAFB2, MAGED2, NFKBIB, SEPHS2, GATA2, TCIM, REL, PIP4P2, NME2, YWHAQ, DPP6, MPZL1, POLD1, HSPA8, YLPM1, XRCC6, GLO1, HNRNPR, MCM3, MECP2, OTUD7B, TRIM32, PBX1, TRIM9, CTNNBIP1, RNF40, PRRX1, SLC12A7, DVL3, MNT, C1QTNF1, TNIP1, CRK, PSMD2, SMAD1, MAN1B1, PPM1G, CX3CL1, UBA7, EXOSC5, SKIC2, MMP11, KHSRP, SNCA, FZD2, SOD2, FHL3, DDX5, PARP10, SMARCB1, ATF5, NR1H4, PRKRA

Column: 13059_2019_1713_MOESM2_ESM.xlsx-Betw_DN-Unnamed_20
Caption: regulatory changes that are invisible to current analytical approaches. Thus, we generated healthy and T**2**  MSigDB enrichments for gene sets with altered centrality. (XLSX 14300 kb)
Genes (350): SLC12A7, NR5A2, MMP2, POLD4, ESRRA, HNRNPUL1, PIH1D1, ETHE1, SLC22A16, XRCC6, TAPBP, TP53INP2, JUN, HAMP, HEYL, CTDSP1, CCT2, LMNA, HMGA1, NFKB2, PIR, NR1H2, MGP, CAMK1, GRB2, CCNE1, SKP1, CAVIN1, NUP88, PCSK1, MYD88, PPM1G, IFI16, MED1, CDC37, COX7A2L, YTHDF2, CTNND1, PLCB4, DHRS7B, HLA-B, MYO1C, MMP11, MYBBP1A, MCM3, SIX2, CDC34, PBX1, PRRX1, SMARCC1, SETD7, TRIM5, CNBP, ZNF704, MECP2, RASD1, RNF144A, TTLL3, ZNF524, ZNF207, BTG2, SNCA, PSMD2, NFKBIB, NFKBIL1, PSMD7, E2F7, POLD1, MUC1, IRF5, GLO1, TNIP1, ZBTB7A, SDF2, CX3CL1, SZT2, RBM39, GTF2IRD1, DDX5, IARS1, HIF1A, FEV, ZNF200, KCNA3, TRPV4, TGIF2, RALY, ENC1, DNM2, FKBP8, MYT1L, SPOP, HNRNPR, SIRT7, ZC3H12A, ESYT1, HMG20B, GHSR, NOSTRIN, MKNK2, H1-2, RNF40, OLFM1, SRPK1, LSM14A, WDR1, USP11, TACO1, LMO4, SOD2, TM9SF1, SPPL3, BAX, SIGMAR1, MAN1B1, TRIM25, NFYC, UBAP2, RBM15B, LAMA2, SRCAP, DLK1, TCIRG1, HAP1, CIC, RBPMS2, ZNF444, ERF, SELENOT, LEPR, DVL3, TRIM32, SCRT1, DDX25, REL, TUBB4A, SAV1, TADA3, PTPN9, RAB6A, NCOA4, MRTFA, ERBB2, SHROOM3, NOTCH3, TANK, SNRPN, DNAJC1, MAF1, CDK9, ITGB6, USP16, SLC6A17, CHN1, SMAD1, BMP5, PIEZO1, KCNH1, EIF4G1, PRDM16, MORF4L2, ETS1, INPPL1, SSB, SMARCD1, E2F1, RPS23, RAB27A, KCNS3, NPNT, HEXIM1, SMARCA4, MPZL1, SUPT4H1, ZNF598, YDJC, LUC7L2, CAST, HSPA8, SFRP5, ELK3, SMAD6, RTF1, ZBTB42, PIGS, MXRA5, CAMK1D, CDH13, CLCN6, KLHDC8A, RAB2A, SLC4A2, RELA, MYC, NAA60, CTNNA2, IRAK1, KHSRP, LDHA, INSM1, BCL6, WWC1, IGF2, PINK1, ZMIZ2, SAFB, NUCLEOLIN, MATR3, PRKRA, GRIN2A, ZNF710, MAN2B1, F2RL1, IMP3, ZNF593, SLC9A1, TAF11, ZBED6, HNRNPAB, NR1H4, CBX4, PTPN22, PNMA2, CCNH, NEUROD1, C6, VPS72, TCEAL4, YWHAQ, SFPQ, JUP, WDR5, S1PR3, SEPHS2, FHL3, SCRT2, E2F3, TRADD, BUD23, KARS1, PRLR, RBM14, TCF3, YLPM1, NSG2, SMO, RAB11B, TCIM, GSPT1, OTUD7B, UBA7, SRSF9, GTF2H4, PAWR, SNX6, OVOL1, SEMA3E, POLR2A, PRRC2A, HSF1, RPS2, HCFC1, SREBF2, TRIM26, TRIM31, CHMP1A, GGNBP2, TGIF1, MED12, RALA, PGD, GATA2, PROSER1, YAP1, IRF7, EGLN2, MSX2, CAMK2B, CHST1, HNRNPC, SMG5, ERG, PLA2G10, TFE3, CTHRC1, MNT, EXOSC5, PKHD1, SDF4, NFE2L2, CDX2, SMARCB1, NUP85, IFITM1, PIM1, SNRNP70, CDC6, TRIM9, POLDIP3, LBH, PARP10, ESR1, COL15A1, SKIC2, CTNNBIP1, PRKAR1A, GCSH, SAFB2, ZNF667, GMCL1, SAP18, PIWIL2, HGS, PNRC1, TAGLN3, TAF6, EIF4E2, PHYHD1, HSBP1, RUNX1, ZNF205, C1QTNF1, TXNL1, SYT13, PSMD3, THUMPD3, BCL3, MPV17L2, NEK4, SRSF8, RUVBL2, EIF4H, CXXC5, MAGED2, MICAL2, RHOG, TRIM38, BCAR1, ZP1, NSD3, SYNPO, GREM2, PSMB10, TRAF7, MAP3K5, POLR2H, PIP4P2, PPRC1, NME2, FDX1

Column: 13059_2019_1713_MOESM2_ESM.xlsx-Betw_DN-Unnamed_21
Caption: regulatory changes that are invisible to current analytical approaches. Thus, we generated healthy and T**2**  MSigDB enrichments for gene sets with altered centrality. (XLSX 14300 kb)
Genes (335): SREBF2, INPPL1, ITGB6, PRLR, TP53INP2, PARP10, RNF144A, LMO4, SRSF8, ZNF200, SDF2, RBM39, PCSK1, MORF4L2, SLC12A7, ESRP2, SMARCC1, HAP1, YTHDF2, SSB, CDC37, ZNF710, OLFM1, FEV, SMARCB1, BTF3, HAMP, RAB27A, YAP1, H1-2, PRKAR1A, BTG2, MATR3, CAMKK2, RUNX1, GGNBP2, ZNF444, ESR1, MICAL2, E2F1, IFI16, MCM3, FARSA, JUN, SFPQ, PIGS, PROSER1, TRIM9, IRF5, FZD2, PRKRA, WWC1, PTRH2, RBM15B, KHSRP, LMNA, CDH13, RNF25, RAB6A, RASD1, HNRNPR, PLCB4, NEK4, KIAA0232, KARS1, POU6F2, SAFB, MECP2, FDX1, ERG, TCIRG1, MED1, ZBTB7A, MUC1, NFYC, TADA3, PSMB10, MAGED2, KCNS3, TCEAL4, CAST, TANK, DDX25, HGS, TM9SF1, RUVBL2, KLHDC8A, XRCC6, TGIF1, DNM2, PTPN22, S1PR3, ZNF524, NR1H2, PRSS3, GRB2, RALY, SNX6, CCNE1, GMCL1, DDX5, NCOA4, SDF4, MED12, CXXC5, TAGLN3, IFITM1, UBA7, EXOSC5, NFKBIB, EIF4E2, RHOG, NME2, CHMP1A, MYD88, NSD3, ELK3, PLA2G10, PINK1, PSMD2, MYC, TNIP1, ESRRA, ERBB2, LAMA2, CDX2, F2RL1, IARS1, OVOL1, HIRA, DDX11, RAB11B, NOSTRIN, CAMK2B, HNRNPC, SNRPN, PIR, SMAD1, ZC3H12A, SMG5, SLC9A1, SNCA, HMG20B, TAPBP, LEPR, CAVIN1, HMGA1, PIM1, PSMD3, TAF11, SIX2, RBM14, VPS72, ZNF205, IGF2, HNRNPAB, HEXIM1, SMAD6, ERH, CAMK1D, CTNNBIP1, LUC7L2, COL15A1, ETHE1, MAP3K5, POLD4, RTF1, MRTFA, CTHRC1, DVL3, SLC6A17, POLR2H, TRAF7, MED15, PSMD7, SMARCD1, DNAJC1, FHL3, TRIM26, GTF2H4, PPRC1, ERF, TICAM1, MGP, TRPV4, E2F3, YWHAQ, SMO, SPPL3, SRPK1, CBX4, TCIM, EIF4H, NUP88, PIEZO1, SAV1, COX7A2L, GSPT1, PBX1, KCNA3, C6, ZNF704, NFKB2, RNF40, RALA, NEUROD1, USP16, NUCLEOLIN, PNMA2, CX3CL1, RPS23, DIDO1, MMP2, MNT, FKBP8, PRDM16, SZT2, CCT2, ZNF593, SMARCA4, CCNH, TRIM38, CTDSP1, MYBBP1A, REL, TRIM32, BMP5, TRIM5, HEYL, PNRC1, ZNF598, SYT13, DLK1, TXNL1, TGIF2, PGD, SPOP, DNAJA2, ZBTB45, RELA, LDHA, INSM1, SETD7, WDR1, BCL6, MPZL1, GHSR, HCFC1, OTUD7B, PRRX1, PHYHD1, MYO1C, SCRT1, PRRC2A, PPM1G, CC2D1A, HSF1, SLC4A2, SIRT7, RAB2A, IRF7, TRIM25, SEMA3E, GREM2, NPNT, MSX2, CTNNA2, CDC6, TCF3, GRIN2A, JUP, HIF1A, SYNPO, ZBTB42, KIAA1191, SOD2, SSU72, TMEM203, DPP6, ENC1, IRAK1, SAFB2, NR1H4, USP11, TRADD, DOT1L, PIWIL2, MED31, MMP11, ZNF592, TTLL3, EGLN2, HSBP1, MKNK2, ZNF207, GATA2, LSM14A, GCSH, SNRNP70, NSG2, TACO1, MECR, KCNH1, SKP1, ZNF469, SKIC2, PAWR, ZNF219, COL9A2, RPS2, E2F7, SUPT4H1, POLD1, POLDIP3, CIC, PKHD1, EBPL, MAF1, EIF4G1, NR5A2, POLR2A, HSPA8, NFE2L2, TUBB4A, CRK, NFKBIL1, C1QTNF1, BCAR1, ETS1, SRSF9, CDK9, MAN1B1, NOTCH3, PIH1D1, TBL1Y

Column: 13059_2019_1713_MOESM2_ESM.xlsx-Betw_DN-Unnamed_22
Caption: regulatory changes that are invisible to current analytical approaches. Thus, we generated healthy and T**2**  MSigDB enrichments for gene sets with altered centrality. (XLSX 14300 kb)
Genes (323): IRF5, CTHRC1, ZNF704, TICAM1, LMNA, SPOP, MECP2, EIF4G1, NUP88, TMEM203, MYBBP1A, LAMA2, EXOSC5, ZNF200, GHSR, UBA7, LEPR, POLD4, RBM15B, USP11, VPS72, SRSF9, TFE3, CCT2, HIRA, RALA, THOC5, LSM14A, WDR1, NUCLEOLIN, PARP10, MUC1, YDJC, PSMD2, TMEM45B, DIDO1, RASD1, ERBB2, NFKBIB, MAGED2, ETS1, GTF2IRD1, OLFM1, SSU72, NFE2L2, MYC, CCNE1, POLDIP3, MCM3, FARSA, ZNF219, TGIF1, ZMIZ2, ESRP2, DPP6, FKBP8, MRTFA, PPRC1, C4A, REL, NUP85, TTLL3, RPS23, MICAL2, ZBTB45, BMP5, GSPT1, PNRC1, PRKAR1A, SELENOT, MMP2, CDC37, ERG, TRIM5, TAGLN3, MKNK2, FHL3, NEUROD1, TAF11, CRK, PGD, PIP4P2, SIGMAR1, RAB2A, HNRNPAB, PIEZO1, EIF4H, HNRNPR, PKHD1, WWC1, TAPBP, PLCB4, IRAK1, FDX1, SPPL3, IRF7, NSG2, MED12, GRIN2A, EBPL, SIX2, ZC3H12A, MED1, RNF40, TADA3, HAP1, SLC4A2, SRPK1, GATA2, SKIC2, SDF2, CAVIN1, EGLN2, IFITM1, MPZL1, KHSRP, HAMP, H1-2, MECR, NPNT, FEV, RAB6A, NAA60, RPS2, ZNF205, KCNH1, LUC7L2, SEPHS2, ELK3, MED15, SMG5, SAFB2, RBM39, SAV1, POLR2H, CHN1, HNRNPC, GRB2, MORF4L2, BUD23, YWHAQ, ERF, SNCA, TRIM9, OVOL1, NOTCH3, CTDSP1, HCFC1, SMAD1, TRIM25, CAMKK2, SCRT1, KARS1, SAFB, MAP3K5, ZBTB7A, C1QTNF1, TUBB4A, CTNND1, MAN1B1, CHMP1A, LMO4, SFPQ, PRKRA, CTNNBIP1, HMGA1, RTF1, XRCC6, PIM1, WDR5, MMP11, RALY, CDX2, NFYC, SMAD6, GGNBP2, HES4, USP16, PINK1, BCL3, ZNF710, SOD2, HIF1A, RNF144A, PIH1D1, TRPV4, PROSER1, PRDM16, DNM2, PIR, INPPL1, RAB11B, ZNF207, SNX6, JUN, PTPN22, RUVBL2, SMARCC1, DACH2, KCNS3, RAB27A, CHPT1, JUP, CDH13, CIC, NME2, SMO, CDK9, IGF2, DDX5, CDC6, NSD3, HSPA8, DDX11, SHROOM3, NFKB2, RBM14, SMARCA4, ZNF524, SLC16A9, SFRP5, SLC22A16, TBL1Y, PLA2G10, SMARCB1, PSMD7, TRIM32, YAP1, PPM1G, EDC3, CXXC5, PBX1, HMG20B, MATR3, EIF4E2, TGIF2, INSM1, HSBP1, ZNF444, SREBF2, SNRNP70, SKP1, SEMA3E, E2F7, NR5A2, PRRC2A, TCF3, SAP18, MTA2, TRADD, POU6F2, NFKBIL1, ERH, ESRRA, POLD1, PRRX1, HGS, ZNF593, NRM, POLR2A, E2F1, TNIP1, SLC9A1, TAF6, TRIM38, PTRH2, EIF4E1B, MGP, SSB, ETHE1, ESR1, SZT2, FZD2, MPV17L2, IARS1, F2RL1, NR1H4, PIWIL2, CAMK2B, KCNA3, TRAF7, NAALADL2, MYO1C, SETD7, ITGB6, OTUD7B, KLHDC8A, SCRT2, RELA, MYD88, DVL3, MAN2B1, MSX2, TP53INP2, HNRNPUL1, DDX25, TCIM, CTNNA2, PCSK1, CX3CL1, TTYH3, SRSF8, SUPT4H1, NR1H2, SYNPO, YTHDF2, HSF1, CAMK1, IFI16, HLA-B, SLC12A7, TCIRG1, PSMB10, RNF25, TANK, LDHA, RUNX1, RHOG, SMARCD1, PAWR, PRLR, CC2D1A, PSMD3

Column: 13059_2019_1713_MOESM2_ESM.xlsx-Betw_DN-Unnamed_23
Caption: regulatory changes that are invisible to current analytical approaches. Thus, we generated healthy and T**2**  MSigDB enrichments for gene sets with altered centrality. (XLSX 14300 kb)
Genes (312): TRIM32, RTF1, MED12, LDHA, CTNNBIP1, CDK9, LMO4, KCNH1, TNIP1, MAGED2, PGD, SIRT7, SRCAP, POLD4, YTHDF2, USP11, CHN1, IFI16, CXXC5, MUC1, DNAJC1, PTPN22, LUC7L2, SYNPO, XRCC6, HIF1A, SHROOM3, IRAK1, GLO1, SLC12A7, MNT, MED31, MYO1C, SDF4, ZP1, IRF7, FDX1, YDJC, RBPMS2, SNRNP70, TICAM1, ZNF200, GTF2H4, HEXIM1, RNF144A, CLCN6, MSX2, TRADD, CDC34, MYD88, TUBB4A, C6, POLR2A, GRIN2A, FHL3, PNRC1, SAFB, POLDIP3, RPS2, KCNS3, NUCLEOLIN, SAP18, E2F3, KIAA1191, TGIF1, BCL6, NPNT, HNRNPR, SOD2, SNCA, HEPACAM2, SMARCC1, TRIM38, TRAF7, ZNF444, SLC22A16, TRPV4, PNMA2, UBAP2, SUPT4H1, DVL3, CTNND1, SSB, RAB6A, ESRRA, USP16, ZBTB45, SIGMAR1, EGLN2, NFKB2, PIGS, SLC4A2, SELENOT, EIF4G1, PSMD7, EXOSC5, RALY, NSD3, TAF11, SEPHS2, ZBTB7A, CCNH, PIEZO1, PSMB10, RAB27A, SIX2, CX3CL1, COX7A2L, FZD2, TANK, MECP2, GMCL1, HLA-B, TAF6, PAWR, ZNF205, NR1H2, ZC3H12A, ZNF524, SMO, PPRC1, HNRNPC, RBM39, SLC16A9, BUD23, SMARCA4, H1-2, TRIM5, PARP10, ERG, TCF3, HEYL, TFE3, TAPBP, ERBB2, GATA2, FKBP8, OLFM1, MPV17L2, NFYC, PPM1G, JUN, CTDSP1, PBX1, HSPA8, PCSK1, ESYT1, PINK1, KHSRP, TTYH3, POLR2H, SYT13, TADA3, RASD1, SMARCB1, ETS1, KLHDC8A, FARSA, GSPT1, NFE2L2, TCIRG1, SPOP, LEPR, KCNA3, NOTCH3, CDX2, DNM2, PRRX1, TXNL1, SFRP5, JUP, POLD1, ZNF593, ITGB6, PIWIL2, TGIF2, WDR5, WDR87, ERH, CAMK1D, GHSR, SSU72, SMARCD1, REL, ELK3, ESR1, PSMD3, EIF4H, FLII, NUP85, CTHRC1, NFKBIL1, PRLR, MMP11, DDX5, MICAL2, RAB2A, MMP2, ZNF598, SREBF2, LAMA2, MORF4L2, SAFB2, CAMK1, CDC6, UBA7, DDX25, RBM15B, IFITM1, HMGA1, S1PR3, IARS1, SCRT1, ZNF207, PIH1D1, MAF1, ENC1, RBM14, TRIM9, EIF4E1B, EIF4E2, CTNNA2, MAN2B1, SLC9A1, NME2, DHRS7B, IMP3, DIDO1, NR1H4, E2F7, SZT2, RAB11B, ZNF219, NEUROD1, SKIC2, RNF40, SCRT2, MYC, SNRPN, SETD7, F2RL1, MTA2, NOSTRIN, RHOG, IGF2, NEK4, TRIM25, MAN1B1, PIM1, RNF25, NCOA4, WDR1, CHPT1, WWC1, MCM3, SRSF9, PLCB4, ZNF215, RELA, IRF5, LMNA, C1QTNF1, PRSS3, CCT2, HMG20B, RUVBL2, PIP4P2, CDH13, SFPQ, TP53INP2, NUP88, RALA, SPPL3, INSM1, VPS72, MRTFA, MAP3K5, MYBBP1A, HNRNPUL1, SRPK1, MED1, NFKBIB, CRK, YAP1, GRB2, NAA60, RPS23, MGP, PSMD2, LSM14A, KARS1, CHMP1A, NR5A2, PRKAR1A, RUNX1, SNX6, INPPL1, YWHAQ, OTUD7B, DNAJA2, PTPN9, HAP1, OVOL1, MXRA5, MATR3, TCEAL4, E2F1, THUMPD3, SKP1, SEMA3E, PRDM16, GGNBP2

Column: 13059_2019_1713_MOESM2_ESM.xlsx-Betw_DN-Unnamed_24
Caption: regulatory changes that are invisible to current analytical approaches. Thus, we generated healthy and T**2**  MSigDB enrichments for gene sets with altered centrality. (XLSX 14300 kb)
Genes (302): GCSH, RNF40, DNM2, LEPR, RBM15B, DOT1L, SSU72, ZNF593, SAV1, PRDM16, MSX2, NFKB2, PRLR, MAN2B1, SETD7, PBX1, CDH13, TCF3, C6, CDK9, NR1H2, MXRA5, SFRP5, RPS2, CAMKK2, BMP5, MPV17L2, MAP3K5, FKBP8, DDX5, ERF, PINK1, RNF144A, TTLL3, FRMD8, SAFB, HNRNPUL1, TADA3, MCM3, CXXC5, CNBP, RAB11B, NR5A2, TP53INP2, FZD2, SLC6A17, MATR3, YWHAQ, YTHDF2, PKHD1, MYC, MTA2, ESR1, SEMA3E, IARS1, PIGS, INPPL1, RBM14, F2RL1, SZT2, GTF2H4, SIX2, ESRRA, XRCC6, GRB2, PTPN9, DACH2, TM9SF1, TGIF2, MECP2, ZBTB7A, PCSK1, MYT1L, CDC6, SPOP, TRPV4, PIH1D1, GRIN2A, SDF4, GHSR, HEPACAM2, MED31, TRIM38, TUBB4A, SPPL3, ZNF207, NME2, ESRP2, FHL3, TMEM203, TMEM45B, MPZL1, SOD2, PPRC1, CDX2, SSB, PRRX1, SIRT7, ZNF704, ELK3, EIF4E2, HSPA8, TAPBP, PSMD7, SNCA, POLR2H, TRIM5, HIRA, SKP1, SRSF8, IMP3, CAVIN1, SLC12A7, SIGMAR1, SLC4A2, CTNND1, E2F3, SEPHS2, ERG, PAWR, PIM1, SNX6, MYD88, CDC34, PSMD3, TRIM25, CLCN6, MICAL2, SMARCA4, TFE3, TXNL1, PSMB10, CDC37, TRIM32, RALA, ETS1, E2F7, MNT, PIP4P2, CIC, SKIC2, CX3CL1, RAB27A, USP16, HEXIM1, TNIP1, TRIM9, FARSA, RAB2A, LSM14A, SYT13, E2F1, VPS72, ERH, ZNF219, DPP6, ERBB2, CRK, HIF1A, LMNA, CTNNA2, IFITM1, PSMD2, RALY, MMP2, SFPQ, UBA7, POU6F2, WWC1, SRCAP, SLC22A16, HNRNPAB, IRF5, POLDIP3, PHYHD1, POLD4, NSD3, KARS1, NCOA4, MAF1, MED1, RBPMS2, GATA2, TRADD, PIR, GREM2, SMO, LDHA, YAP1, NR1H4, DNAJA2, TRIM31, SMARCD1, ZNF524, JUN, HCFC1, PLA2G10, NFYC, HLA-B, ZC3H12A, SUPT4H1, IFI16, NFKBIL1, IRAK1, NAALADL2, SREBF2, NAA60, HSBP1, PTPN22, EIF4G1, WDR1, RPS23, REL, TAF11, TAGLN3, PPM1G, PARP10, RNF25, CTDSP1, SLC9A1, CTHRC1, RAB6A, SMAD1, RUVBL2, PRRC2A, OTUD7B, BUD23, RHOG, PIEZO1, HNRNPR, PRKAR1A, TICAM1, NPNT, FEV, SNRNP70, HMGA1, MKNK2, SAP18, RASD1, SMARCC1, ZP1, EXOSC5, S1PR3, TTYH3, ZNF710, SRSF9, SCRT2, ZNF667, TRAF7, PNRC1, HEYL, IGF2, RTF1, IRF7, GSPT1, MUC1, RBM39, PGD, MAGED2, PIWIL2, SMARCB1, TAF6, INSM1, NEUROD1, MORF4L2, MED12, TGIF1, ZNF205, TCIM, ITGB6, SNRPN, MYO1C, MYBBP1A, HAP1, POLD1, SYNPO, RELA, CHN1, LMO4, RUNX1, NFKBIB, ZNF469, TCIRG1, GMCL1, USP11, OVOL1, POLR2A, ENC1, JUP, OLFM1, KCNA3, NUCLEOLIN, TANK, NRM, DLK1, MRTFA, KCNH1, HSF1, SMAD6, NFE2L2, MED15, LAMA2

Column: 13059_2019_1713_MOESM2_ESM.xlsx-Betw_DN-Unnamed_25
Caption: regulatory changes that are invisible to current analytical approaches. Thus, we generated healthy and T**2**  MSigDB enrichments for gene sets with altered centrality. (XLSX 14300 kb)
Genes (285): NOSTRIN, E2F7, TACO1, NR1H4, PIEZO1, GGNBP2, POU6F2, IGF2, MECR, MECP2, VPS72, ZBTB7A, PRRC2A, PNRC1, OVOL1, ETS1, SIX2, TM9SF1, HNRNPAB, TRIM32, SMG5, SREBF2, WDR1, NFKBIB, S1PR3, DPP6, PIWIL2, HSPA8, CDK9, PSMD7, UBA7, NOTCH3, RELA, KCNA3, NSD3, PRKRA, NEUROD1, DNM2, YAP1, YTHDF2, NAA60, SMAD6, SNCA, HSF1, SLC6A17, GHSR, OLFM1, PPM1G, POLR2A, JUP, E2F3, NFKB2, SAFB2, PLCB4, SRSF9, HMGA1, SDF2, MYT1L, FHL3, MUC1, MRTFA, MMP11, SMARCD1, TRADD, PHYHD1, TUBB4A, SNRPN, TRIM5, PRKAR1A, GCSH, NUCLEOLIN, CAMK1D, NR1H2, OTUD7B, DNAJA2, SEMA3E, KCNH1, TRIM25, CCNE1, POLR2H, KHSRP, SLC12A7, CX3CL1, EIF4G1, PRLR, RNF144A, HNRNPR, THOC5, POLD4, PSMB10, IMP3, IFI16, MORF4L2, TAF11, GRIN2A, NME2, NSG2, MCM3, CDH13, MED31, ENC1, HAMP, GATA2, SEPHS2, NFE2L2, SRPK1, ERBB2, PIP4P2, GLO1, INSM1, MKNK2, PLA2G10, RHOG, BTG2, SHROOM3, NUP85, ZNF710, KCNS3, CAMK1, E2F1, HMG20B, RBPMS2, MPZL1, RUNX1, RAB11B, FLII, TCIRG1, EIF4H, LMO4, FEV, SMAD1, IFITM1, MAN1B1, NRM, TFE3, H1-2, FKBP8, RBM14, SSU72, MICAL2, RPS2, MED12, NEK4, WDR5, TRIM38, FZD2, RTF1, HIRA, HGS, SMARCC1, PRDM16, HNRNPC, NPNT, HAP1, TAF6, THUMPD3, CDC6, PIM1, SRSF8, NFYC, ZNF524, KLHDC8A, JUN, HNRNPUL1, TAGLN3, SLC4A2, FDX1, PBX1, GTF2H4, PINK1, IARS1, NCOA4, LMNA, POLDIP3, GRB2, SDF4, TCEAL4, LAMA2, HCFC1, NR5A2, PIH1D1, RALA, MTA2, TRPV4, SYT13, RUVBL2, PIGS, CTNNBIP1, REL, SLC9A1, LSM14A, TCF3, CLCN6, SYNPO, SSB, RALY, SMARCA4, SMARCB1, ESRRA, MED15, ESR1, RPS23, PRSS3, TAPBP, PAWR, F2RL1, TRAF7, RBM39, USP16, CXXC5, ZC3H12A, SAFB, POLD1, SFRP5, CTNNA2, DVL3, PIR, SMO, SAP18, TGIF2, MXRA5, MED1, LUC7L2, NFKBIL1, KIAA0232, SETD7, HIF1A, MAP3K5, YDJC, ZNF215, MYC, MYBBP1A, YWHAQ, RAB6A, PSMD2, TADA3, DDX11, SOD2, XRCC6, RAB27A, IRF7, RNF40, CHN1, CHMP1A, ERG, CTHRC1, PSMD3, YLPM1, ZNF219, TRIM31, ZMIZ2, TGIF1, ZBTB42, DIDO1, ZNF593, SCRT2, LDHA, MYO1C, ELK3, SLC16A9, PTPN22, MAF1, HEYL, MAN2B1, MMP2, ZNF200, IRAK1, SFPQ, PGD, CAVIN1, HEXIM1, TNIP1, PTPN9, PCSK1, GSPT1, DLK1, DDX5, PKHD1, SPOP, TRIM9, RBM15B, ZNF704, MSX2, SKP1, CTNND1

Column: 13059_2019_1713_MOESM2_ESM.xlsx-Betw_DN-Unnamed_26
Caption: regulatory changes that are invisible to current analytical approaches. Thus, we generated healthy and T**2**  MSigDB enrichments for gene sets with altered centrality. (XLSX 14300 kb)
Genes (265): DNAJC1, NUCLEOLIN, PSMD7, JUP, TP53INP2, FHL3, TRIM38, PNRC1, ZNF444, ZNF611, MNT, DLK1, CAVIN1, DDX5, SKP1, EGLN2, JUN, GTF2IRD1, MMP2, TMEM45B, UBAP2, TRIM9, MICAL2, CTNND1, VPS72, NR1H2, SMARCB1, CIC, MYD88, MAN2B1, ZBTB42, PIM1, YWHAQ, RAB2A, NOTCH3, ESRRA, PAWR, PLA2G10, SMAD6, RAB6A, GREM2, MECP2, CRK, PLCB4, ERG, SDF4, LEPR, MCM3, TRIM32, HNRNPC, WWC1, MPZL1, PIWIL2, ZNF205, PNMA2, HIF1A, PROSER1, POLR2A, ZNF710, TRPV4, MED12, MED1, NUP85, GHSR, MORF4L2, TRIM26, HAMP, RAB27A, CTNNBIP1, ZNF207, ETS1, ZNF593, SLC22A16, CCNH, NFKBIL1, RNF40, XRCC6, SFPQ, ESRP2, NCOA4, MYO1C, POLR2H, HLA-B, SIGMAR1, REL, CLCN6, SFRP5, YTHDF2, LDHA, SRSF8, SAFB, PHYHD1, TADA3, NEUROD1, HAP1, DNAJA2, NFE2L2, SLC12A7, LSM14A, MGP, DVL3, EIF4H, RNF144A, PRKRA, ESR1, SNX6, KCNH1, PCSK1, TAF6, SAP18, H1-2, RALY, MECR, POLDIP3, PSMD2, RASD1, PRRX1, RUNX1, DNM2, PIP4P2, PIR, TCEAL4, RALA, ERBB2, MED15, RUVBL2, RAB11B, PBX1, TRIM5, NR1H4, IRF5, PRKAR1A, RTF1, HNRNPUL1, SYT13, SEPHS2, E2F1, SMAD1, OTUD7B, ZBTB7A, TMEM203, CTNNA2, PTPN22, MATR3, CC2D1A, TICAM1, PIEZO1, RHOG, RBM39, NAA60, SLC6A17, SAV1, ELK3, ERH, HMGA1, ZC3H12A, INSM1, SREBF2, GCSH, SLC4A2, SUPT4H1, HSPA8, SPOP, PKHD1, POLD4, SRSF9, SMO, NSG2, NFKB2, DIDO1, YAP1, FLII, CAMK1D, MYT1L, MYC, CDX2, ENC1, GATA2, PRLR, IGF2, CDK9, CTHRC1, SHROOM3, SMARCC1, LAMA2, TFE3, PARP10, KCNS3, OLFM1, TAPBP, LMNA, GRIN2A, TCF3, CX3CL1, SNRNP70, POLD1, ERF, F2RL1, KARS1, TUBB4A, HEXIM1, BUD23, TAF11, INPPL1, MYBBP1A, ZNF677, FKBP8, NSD3, S1PR3, SMARCA4, ZNF524, SZT2, KHSRP, MKNK2, RPS23, RBM15B, IRAK1, HGS, NPNT, PIH1D1, ZNF215, RELA, ZMIZ2, SCRT1, GTF2H4, SRPK1, HEYL, PINK1, FEV, OVOL1, IFI16, SSB, LBH, HSF1, MXRA5, NR5A2, NME2, TGIF2, MSX2, MTA2, TXNL1, RBM14, NUP88, SOD2, PPRC1, SNCA, SRCAP, MAGED2, SLC9A1, MAP3K5, RPS2, KLHDC8A, TCIRG1, PSMB10, SIX2, EIF4E2, CXXC5, E2F7, ZNF311, TRIM25, SDF2, TGIF1, NEK4, PIGS, PSMD3

Column: 13059_2019_1713_MOESM2_ESM.xlsx-Betw_DN-Unnamed_27
Caption: regulatory changes that are invisible to current analytical approaches. Thus, we generated healthy and T**2**  MSigDB enrichments for gene sets with altered centrality. (XLSX 14300 kb)
Genes (260): ENC1, HGS, NCOA4, RBM15B, IRF7, PIGS, DNM2, PRSS3, TRIM26, RAB6A, ZNF552, MICAL2, H1-2, MYC, TRIM32, HCFC1, POLR2H, XRCC6, WDR5, SMARCB1, SMARCC1, PRKRA, ZNF524, POLD1, MMP2, SSU72, PLA2G10, NUP88, OVOL1, POLDIP3, SSB, RHOG, YAP1, MAGED2, HEYL, HNRNPAB, TNIP1, TADA3, HAMP, WDR1, CX3CL1, SMO, PIEZO1, PINK1, MAP3K5, SMAD6, HIRA, SYT13, SLC22A16, MYD88, TAGLN3, RAB27A, PSMD2, TRIM31, ZNF593, PIM1, POLR2A, NME2, RAB11B, DVL3, SOD2, TMEM45B, DDX11, CTHRC1, CDC6, HNRNPC, RELA, RTF1, SMAD1, IRAK1, HEXIM1, MPZL1, NSG2, ESRRA, PIWIL2, KCNA3, SLC12A7, TRIM25, MCM3, SNRNP70, NPNT, WWC1, MECP2, TRIM5, SLC6A17, ZC3H12A, KHSRP, NR5A2, RNF144A, HNRNPR, PRRX1, PLCB4, IARS1, POU6F2, SAFB, PTRH2, SELENOT, NSD3, SLC9A1, OLFM1, SAP18, SHROOM3, CIC, MECR, ITGB6, TRIM9, ETHE1, IGF2, ZNF592, RUVBL2, RALY, INPPL1, GRB2, MAF1, NEK4, TRPV4, RUNX1, CDH13, ZNF444, PIH1D1, SRPK1, EIF4G1, EGLN2, SMG5, WDR87, TBL1Y, MORF4L2, NUCLEOLIN, SIGMAR1, RAB2A, TAF11, PRLR, RALA, PRRC2A, PTPN9, KCNS3, MUC1, FEV, HAP1, EIF4H, FHL3, HEPACAM2, E2F1, NFYC, SPPL3, MSX2, COMMD7, GGNBP2, NR1H4, HIF1A, NEUROD1, RASD1, RBPMS2, MYO1C, F2RL1, TUBB4A, NOSTRIN, SKP1, ERH, SNX6, LDHA, LMNA, LAMA2, SNCA, LEPR, MKNK2, SFPQ, ESR1, MED31, EXOSC5, HMGA1, TMEM203, SEMA3E, DDX5, MYBBP1A, MED1, TANK, GATA2, POLD4, SAFB2, CCT2, NFKB2, USP11, INSM1, MATR3, ZNF710, GTF2IRD1, PROSER1, TCIRG1, SRSF8, SCRT2, ERBB2, NFE2L2, PRKAR1A, PRDM16, TGIF2, GLO1, TP53INP2, S1PR3, SDF4, NUP85, PTPN22, RBM39, SIX2, ETS1, MNT, PKHD1, TAF6, CTNNBIP1, ERG, RBM14, SRCAP, SNRPN, NAALADL2, SLC4A2, SYNPO, CLCN6, REL, TAPBP, USP16, TTLL3, PIR, TXNL1, CAST, SFRP5, LSM14A, SIRT7, RPS2, PIP4P2, SPOP, THOC5, SREBF2, PBX1, RPS23, MTA2, KCNH1, CDC37, YWHAQ, TCF3, TGIF1, LMO4, PSMD3, IRF5, NFKBIB, UBA7, PARP10, PGD, MMP11, SMARCA4, PSMB10, PSMD7, ZNF704, NR1H2, GHSR, TICAM1, SRSF9, MED12, JUN, PAWR, HLA-B
